Paper: PMC8134876
Source: Rummagene, which extracts columns of genes from supplementary tables. Genes are given as human symbols even where the study used another organism, and not in the table's order.

Column: mmr-24-01-12148.nxml--Gene
Caption: cytokines and chemokines were determined as described previously (1). Primer sequences are listed in **Table I**  Primer sequences used for reverse transcription-quantitative PCRIL-6IL-8TARCMDCRANTESMCP-1GAPDH
Genes (5): IL6, GAPDH, CCL2, CCL5, CCL17
